Paper: PMC10337161
Gene lists read by software from the paper's tables and supplementary files (Rummagene). Names were converted to human gene symbols, whatever the organism studied; row order is not kept.

Column: 12967_2023_4302_MOESM16_ESM.xlsx-allpeaks_cluster_type_ablife_ol-Unnamed_10
Caption: identified 117 genes with which PTRH1 may combine and interact (Fig. 5E, Additional file **16**)  Additional file 16: Table S3 117 overlapping genes that PTRH1 may combine and interact with
Genes (109): AARS1 ABCA3 ACAP3 ADAMTSL4 ADCY7 AHDC1 ANKRD11 ANO8 APRT ARFGAP2 ARHGEF16 BCAR1 BRAT1 CACNA1H CCN1 CCND1 CD151 CD274 CDK10 CELSR3 CLTCL1 CMIP DHPS DNAAF5 DPP9 DYNC1H1 E2F4 EDC4 EIF3G ENG FANCA GCN1 GPS1 GPX4 GTPBP3 HACL2 HERPUD1 HSP90AB1 HSP90B1 IGF1R IMPDH2 IRS2 JMJD8 JUP KAT2A KCNN4 KDM4B KIRREL1 KRI1 LAMB2 MIB2 MT-ND3 MT-ND4L MYO18A NBEAL2 NCAPD3 NCLN NDUFV1 NEK6 NOLC1 NOTCH1 NSUN5 NXF1 OBSCN P4HB PDE10A PER1 PIK3C2B PINK1 PLXNA1 PLXNB1 POLA2 PRDX1 PRSS53 PXN RALGDS RCC1 RECQL4 RIC8A RNF40 RPAIN RPL13 RRP1 RXRA SCAP SEC16A SERPINE1 SFXN3 SLC6A8 SLC7A2 SLX9 SNRNP200 SPTBN2 SQSTM1 STARD3 STAT3 SYDE1 TACC3 THOP1 TMC6 TNS1 TONSL TPCN1 TPCN2 TTC7A U2AF2 WNK1 XYLT1 YIF1A
